Gene lists read by software from the paper's tables and supplementary files (Rummagene). Names were converted to human gene symbols, whatever the organism studied; row order is not kept.

Genes (9): C7, DIO2, DIO3, PLEKHM1, C4A, C3, C6, C2, C5
Column: Data_Sheet_1.docx-1-code
Caption: and disease conditions. The second part included 6 factors and 17 questions in total (**Supplementary Tables**)  Click here for additional data file

Paper: PMC9685305
